Gene lists read by software from the paper's tables and supplementary files (Rummagene). Names were converted to human gene symbols, whatever the organism studied; row order is not kept.

Genes (36): ANG, ANXA5, APEX1, CTSB, CXCL1, CXCL3, CXCL5, ERP29, FASN, FN1, IGFBP2, IGFBP3, IGFBP4, IGFBP6, IGFBP7, IL6, KLC4, LAMA1, LAMA5, LAMB1, LAMB2, LAMC1, MIF, MMP1, NME1, NOMO2, PLOD3, PPIA, RAB11A, RAC1, SERPINB5, SFN, TIMP1, TIMP2, UQCRC1, VIM
Column: v1.xml-TABLE_1-Unnamed_2

Paper: PMC7141768
